Paper: PMC5629751
Gene lists read by software from the paper's tables and supplementary files (Rummagene). Names were converted to human gene symbols, whatever the organism studied; row order is not kept.

Column: 13148_2017_411_MOESM3_ESM.xlsx-Table_S2A-Unnamed_4
Caption: CpG loci (DML) encompassing 2518 genes in Arm A compared to only 1090 DML (5**3**)  Differentially Methylated Loci comparing week 3 marrows with screening marrows in Arm A. (XLSX 649 kb)
Genes (1411): PRAM1, ADH1B, ENTREP2, PRRT1, GFRAL, MEIS1, ZNF841, FILIP1, NXPH1, EPHB4, ELSPBP1, USP36, PLEKHG7, METRN, SOX17, IL7R, MARCHF11, COX10, AP3B2, RORA, GREM2, HOXB8, DEFB121, TNS3, NEMP2, CD9, OVCH2, KCNK1, LIN54, PTN, DLGAP2, GDAP1L1, MTOR, IQSEC1, PRSS36, FAM228A, ABRAXAS2, DSCAM, FERD3L, SYT4, OR4C6, RYR3, CFHR5, KCNK13, NEURL3, GIMAP1, CDC42BPB, DENND3, TMEM132C, DAPL1, DARS1, HTR1E, ZNF727, FOXK1, NBEA, IFNGR2, CACNA2D4, LSAMP, ZFPM1, SPTBN4, PHC3, LAMA5, CHDH, B4GALT6, EPC2, VENTX, CDX1, ADAMTS9, NCOA6, PLLP, MYO1G, SPEG, SLC5A2, MYF6, NT5E, EFCAB10, FAT1, ADAMTS12, MTNR1B, KRTAP19-8, CHN2, ZNF141, CRHBP, ENTPD3, PRKCG, ZIK1, SCG2, ZCCHC8, DHCR24, GC, NTSR1, BHMT, RBFOX3, WNT5A, SCAND3, KCNMB4, NR2F2, AIRIM, GGCT, TRPC6, UNK, SQLE, DGKB, PITX1, UGT8, OR6M1, PCDH17, FJX1, ARHGEF16, BMP7, ZNF75A, PGLYRP2, EPHB1, FLOT1, PPP1R14A, CHRNA6, PXK, OPA3, SKIDA1, PARD3, HRH2, DNAJB13, WDR20, DOCK1, ZNF793, ZNF256, CD164L2, NR5A1, KRT32, FAM53B, ARHGEF18, ACSS3, NXPE2, PXDN, TRIOBP, ETV5, OR2W1, FOXA1, SLC12A7, NEIL3, LOXL1, RNF11, RIPPLY3, COL5A1, JAKMIP3, ANKRD26, GAB4, ARHGAP44, CFAP107, MECOM, CILP2, USP31, HECW1, UBC, DEUP1, ZBTB46, BAIAP2L2, SPTB, ZNF599, CA3, KCNG2, CABP5, TTC23L, RGS22, OR5D14, ERC2, ZNF461, NIPAL4, RPSA2, PADI2, ZNF229, SLC25A22, NHSL3, MDFI, GBX2, PTGDR, USH2A, LIPC, DBX1, CPEB1, NES, FOXD3, MCUB, C8orf34, LRP1, SOX11, FAM241A, RAMP1, VSTM2A, CBX1, TGOLN2, DNAJC6, TAF3, TRPM4, NR2F1, IKZF4, ARGFX, GDF6, FOXG1, GLI2, RGS7BP, ICAM5, KRTAP7-1, SGIP1, TAL1, NIPAL3, GJA1, ZNF300, CHRNA2, LAPTM4B, SLC25A42, RNF220, SPOCK1, CBFA2T3, RIOK3, EXOSC2, LRFN5, MFHAS1, CELSR1, PLCD3, PLD5, C2CD4A, FRMD8, FAM222A, PHOX2B, TBX15, PDE7A, SPIB, TRAF3IP3, POC5, CYP2E1, GALNT5, NKX2-6, PGAM1, NOD1, RFTN1, TTBK1, SECTM1, HTRA4, DPYD, KCNA6, USP29, SMIM15, PROSER2, MYH4, GLB1L2, BCL9, MAST1, F11, TCEA3, MTMR7, GALNT9, KCNN2, POGLUT3, TBX4, LRAT, HS3ST4, BRSK2, KCNS3, IL23R, ROBO2, LRP2, SPACA1, CCDC28B, HLA-DRA, LTF, VAMP5, AARD, SEMA4A, LAMA1, CNN1, TMEM273, OXT, ADAP1, CHRD, NAALAD2, PLPPR1, ID4, CLCN1, KRTAP13-3, GALNT13, ZBTB8B, EVX1, CAVIN1, VIPR2, DCP1A, CPXM2, FLRT2, METAP1D, ZIC1, TECTA, MCC, ITGA8, PGK2, SCNN1G, KCTD8, NFIL3, ADGRD2, PNLDC1, PPP1R10, C1QL4, QPRT, ITFG1, ADCY4, ARHGAP21, TENM2, AIM2, CNN3, SPIRE2, HOXC11, LRRC1, FBXO39, CCDC39, TDRD5, HLA-DPB1, TMT1A, MYOM2, HEPACAM, BRINP2, ZC3H12D, CEBPE, ARHGEF26, F2RL1, DRD5, SYN3, CHST11, DYRK4, SLC6A11, ARHGAP29, CYP26B1, CLVS2, ATAD3C, PCSK9, SHANK1, EVX2, OR6F1, ONECUT1, DSCAML1, ZNF394, SERINC2, CLEC4G, TSNARE1, RIPPLY2, TXNDC11, PAX5, PRSS16, ARID5B, TFPI2, EPHA6, KRT7, TCERG1L, CHST15, QRFPR, LHX8, PGR, CFD, ZNF177, ZNF233, PSMD6, OR2H2, CCDC88C, KRTAP19-1, RAMP3, ST8SIA2, IGFBP7, COL21A1, RNF126, FMN2, WNT3A, C2orf81, HEY2, ZNF560, SYT12, ANKK1, PLA2G2C, MCM5, NEFL, RGS17, GRM6, CASKIN1, GDF7, TSPAN10, CSMD1, AIG1, COL6A1, SF3B5, CCDC198, HMHB1, TCAF1, ZNF354C, WDR86, HSPG2, ZNF676, KIAA1217, DNAH5, RXFP3, GPR25, ZYG11B, FCRL3, LRATD1, IL22, ZNF471, ATOH8, XKR6, NYAP2, FSIP1, SLC2A14, CRYM, PDZRN3, NKX3-1, ARHGAP15, GAL3ST3, FRMD4A, RALGDS, KRTAP20-1, TBXT, SACK1F, FRZB, DDC, PXDNL, ZNF578, CHL1, ANKFY1, RASL12, COL26A1, NPHP4, PI15, MSH6, ZFP64, SYT9, BSX, CAMK2N1, OLIG3, PLA2G15, C1orf174, ALLC, SFT2D2, OPRK1, MYL5, DCC, STRIP1, KDR, SLC10A4, MOB3A, TOMM40L, XXYLT1, MTNR1A, SLFN12L, PARP4, TAF1B, STARD13, ZFP42, USP24, OTUD7A, TBCD, DRC1, ELF2, OR8K5, CBLN1, GRIN2C, KCNG1, LRRC3B, HAPLN1, MAFB, CIBAR1, LHFPL4, IHH, MLNR, ANO2, CCK, DAB2IP, YIPF1, CNOT10, KCNK2, BTBD2, ROBO3, CFAP95, TFAP2D, STX6, TRIO, KCNS2, ARHGEF10, SLC5A7, LEFTY2, PCDH20, EREG, UTP23, PARP12, HAS1, FBXO17, BTC, VAX2, CRTAC1, CSNK1A1L, SIX3, PPARGC1A, BUB1, MATK, KRTAP24-1, MICU3, SYT7, CLIC1, TAS2R16, FAXDC2, BRINP3, FBLL1, SLC35F1, USP22, EIF3M, STC2, AP1S1, SIX6, SLC6A1, SHC2, WDR54, NFIB, CA5A, TSHZ2, DIP2C, FSTL4, OR2H1, BTNL2, GRIN2B, AOX1, LRRK1, AOPEP, KLHL29, AHRR, ADAMTS16, MEF2D, RAPGEFL1, RCAN3, KIAA0513, HLA-DMB, MUC12, SLC6A2, PRRT4, ADAMTS20, ELOVL4, OR5T1, RSPO2, GPR39, TDRP, CERS3, TSPAN18, CDKN2C, ENPP5, TRPM8, OR5L1, ZNF804B, LPAR5, PSMB2, CRACDL, ZNF521, HCN1, AMZ1, SPATA20, THSD7A, NLRP14, ZAP70, CACUL1, VWC2L, SLC1A2, DSG2, GNMT, CPAMD8, KIF26B, SHISA6, PPFIA2, KCNB2, KHDC1, TFAP2E, E2F7, FCSK, CTSZ, APCDD1L, CDH13, TNFRSF17, KCNIP4, ZNF418, KIAA1614, SORBS2, SIPA1L1, LRIT2, UNC13C, PDE4C, CNTN4, LYPLAL1, MAGI2, SPNS2, CNTN6, CARMIL2, IRX4, MCM3AP, BHLHA9, TAF8, CDH8, PHACTR1, EPHA4, C6orf118, GPR55, SCFD2, TRABD, PTF1A, HOXD10, OR10A4, CABCOCO1, KHDRBS2, MAN2B1, QTRT1, GPR6, DPYS, CIMIP1, MMP19, BTBD16, SMIM14, WDFY1, RIPOR2, C11orf42, BCAT1, ANKRD34B, CCL5, ANKRD23, TLCD5, TBC1D4, GRIN2D, SVEP1, RRAS, OR5L2, ZNF608, CTU1, HTRA1, RIMS3, TTC7B, CNTNAP5, DRD4, IL17C, FCER1A, CACNG8, CCDC61, DNAJC5B, TMEM202, TRPV3, PBK, SLCO1B1, FEZF2, CACNA1E, TMEM125, NID1, GMPR, CLIP3, ZFR2, PBX1, TMPRSS9, KCNK15, CAPN15, SLC20A2, HOXA7, ABCG5, CHCT1, SSTR1, RIN2, COX6A2, PKDCC, ABAT, ZNF677, DRGX, KYNU, PPM1H, IL6, EGLN3, MAML2, NUGGC, ANKRD44, ZAR1, KSR2, GCM2, MYO16, DRC11, CASP14, FAAH, RORB, RIN3, ZNF263, VAX1, PSG6, IRX6, PIK3R2, CACNA1B, TBK1, FRMD4B, BCL2, VSNL1, GRM3, MTCH2, NR2C2, RGL1, WDR72, PTPRE, COBL, HS6ST3, SOX1, OR8U8, DOK2, TRIM2, NPS, ZAR1L, SLC32A1, CST9, IRX1, COTL1, ST3GAL2, HOXD11, COL9A2, RHOU, ADGRL4, GALNT7, CRB2, RAB11FIP3, NPY, NDUFS6, FAT3, ADAMTS6, EMP2, NKX2-8, NOX4, MDGA1, GPR26, SNPH, YBX1, AZU1, APOC2, NEFH, LCN8, SH3BP5L, CCDC25, NRG1, GAL, FGFR1OP2, SLC8A2, CD300LB, PRKD1, AKAP6, DNAH9, MYT1L, ONECUT3, RBKS, UCHL1, ASCL1, FZD9, DTX1, OR4C46, GABARAPL2, MYOD1, PIEZO1, FOXK2, SOX8, CPNE4, BRCA2, KIF16B, ZIC5, ZFP2, CCDC30, GPC6, FCHSD2, UNC5D, GPR37, ZNF875, KCNQ3, ZNF646, TEKT3, ZNF718, TSPYL5, IQSEC3, DOK6, SMPD3, MANSC1, GARNL3, NTN1, ADCY9, SPATA18, FAM169A, PODXL2, CEP350, TGFBR3, AFG1L, RND3, KBTBD11, DSG1, VTI1A, MN1, PRTFDC1, H2AC25, FOXL1, UNKL, FMN1, CBLN4, ADARB2, SALL3, SLC7A5, TNFSF10, ZNF454, ADAMTS2, PTPRG, OR8J3, GHR, LINGO4, SPIDR, DACT3, CLIC3, SYCP2L, SPATA21, PTGFRN, PAG1, MTHFD1, DUSP22, SLITRK3, AKT2, BBOX1, ERN2, B3GNT6, DLX5, SPATS1, NPY1R, UBALD2, ISM1, KLHL3, INTU, SLC25A23, ZNF354A, KCNA7, ERRFI1, OBSL1, NID2, TBC1D1, ELF1, SLAMF1, TPPP, GPR31, ZNF544, PARVA, TIMP2, NXN, GRIK3, OR10AG1, VPS4A, ANKRD11, VSTM2B, HLA-DOB, RGS5, SNTG2, ONECUT2, NDST4, PHOX2A, SRRM4, PIM1, NTF3, TEAD1, SLC24A2, PSKH2, H1-0, FAM181B, CASR, CDH6, SLC9A9, UAP1, ADAMTSL3, ZNF835, ESRP2, FZD10, FOXI2, LRRC14B, C14orf39, GSX1, TSLP, PPIF, NALCN, GRID2, ACAT2, ANKS1A, ALDH2, CPLX2, CLEC11A, MVB12B, CDH20, TBX18, FAM78B, KRTAP21-1, WIPF1, TRHDE, VWA5B1, RASEF, ACY3, ANKRD30B, MCOLN3, LRP5, SLC2A2, DNAH2, WFDC2, GPR149, ANO4, RBSN, SATB2, NCKAP1L, EXT1, PRLHR, CPSF3, SKOR1, GRHL3, ACVRL1, BICC1, NTNG2, CD160, HMGN1, RNF111, FIGN, USP35, AMN, FCRL6, ARHGAP28, MAP2, SORBS3, RAI1, CCDC85C, NPY5R, CCR7, WDR97, IGF1R, CGAS, NKAIN3, SAXO1, ANKS1B, CSMD2, PAX9, CNTN3, DPYSL4, GZMM, IMPG1, EBF2, TMEM132D, KIF21B, KLB, OR5AS1, LPCAT1, ATP10A, DACT2, JARID2, HOXD1, CMYA5, GALR1, FUT9, SLC35F3, UNC79, BNC1, NME9, GPR4, SCT, PHLDB1, RASGEF1C, LRFN1, SPTBN1, C6orf58, FREM2, FRMD6, ILDR2, KRT23, SSTR4, TFAP2B, TBR1, SLIT2, FAABTP, KPRP, CMIP, ALKBH4, CELSR3, NR2E1, VWF, TLL1, GULP1, RIPK4, IL1R1, PNMA1, ZMIZ1, KCTD14, GPR78, GRM5, SPATA16, HRNR, LRP1B, CACNA2D3, PRRC2C, SH2D4A, HHEX, COL4A2, TRIM59, SLC19A3, LUZP2, AGK, PIK3CG, ITPKB, CHRNG, ARL4C, HHLA2, PKHD1L1, PLEKHA1, FAM171A2, KCNN1, ZC3H11D, SNRNP70, DMRTA2, TLX3, RUVBL1, HORMAD2, NOL4, NELL2, UCN2, MAL2, LEP, FGF14, CTTNBP2, PRTN3, GRHL2, SERP2, MSX1, DNAAF3, CDH1, SPTLC2, HID1, DAW1, NPNT, TCF7L1, HRK, CXXC5, DAB1, TOX, LRMDA, IRS2, GPR158, SLC6A3, NAPG, TTLL5, STYK1, DLEU7, CAMTA1, PTCHD4, HOXD3, TRAPPC12, ATP8A2, HLA-DQB2, OR11A1, NDN, TP73, NADSYN1, IL7, ANKRD28, ZNF814, EPB41L3, CNTNAP1, LHX4, GSC2, RPF2, YEATS4, CD19, FBXO41, DNER, GRXCR1, ST8SIA3, SPINT4, WWC2, OR5T3, TNR, SP9, GALNT17, C19orf38, PCDH7, OXGR1, CHIT1, CNBD1, DIO3, GUCA1A, ARHGAP22, CPLX4, ERI1, CNP, NPM2, PLCE1, JAK1, PCDHB16, ALK, ERMP1, PLEKHG1, KIAA1671, RAB3B, CCDC3, POU4F2, BHLHE40, ZFP37, ARIH1, PTGR3, PLAAT1, LRRC8C, SLC7A2, SERINC5, CTXN2, CYP26C1, FOXP1, FRMD1, ADAMTS18, SEMA6B, SNED1, GJD2, ESRRG, VMP1, PTPRZ1, KCNN4, HLA-DQA2, NETO1, IRX5, NTMT1, HTR1B, PCGF3, PPP2R2C, USF3, EPHB3, CTNND2, NALF1, FOXQ1, NHERF1, SDK1, RFX6, PLXNB2, CRYL1, EGR3, KRTAP1-5, SLC25A2, ARHGEF10L, TLR5, PCSK2, URAD, GATA4, TPRG1L, LHX1, ALPK3, RGMB, RTKN, ABHD3, FCRLA, LEFTY1, PAX1, C1QL3, TENM4, RIMBP2, IQGAP3, ZNF154, SORCS2, MYO3A, DUSP29, PLCH2, RAB36, ABHD8, OR4A47, FAM20C, BMI1, ZNF486, RXFP1, SSUH2, KCNJ8, GABRD, KLF12, MPDZ, THSD7B, SHISA9, KLF15, C1orf159, VWC2, SORCS3, PDILT, LRRFIP1, POLE2, ANKRD29, ABCA3, ANKRD33B, SUSD5, HOXA4, OC90, PROX1, ZBTB7A, DCLK1, CHST9, SLITRK1, SIM1, RASA3, HOXD12, CFTR, PPDPFL, GPR176, TAFA1, SND1, CNTNAP2, PDGFRL, SHROOM3, IGSF22, ZNF701, TRPM2, ALOX5AP, CARTPT, WDR75, RIPOR3, RSPH6A, ENTPD7, HTR1A, SRRM3, RGS7, CYLC2, SOX10, ELAVL4, AGPAT4, ASIC2, GCNT2, LGR5, UROS, JPH3, TOP1MT, NACC2, KRTAP5-11, NGFR, PRUNE1, RIMS1, IVL, HOOK1, NKX6-1, GALNT2, UBE2QL1, CD180, UMPS, NPTX2, PFKFB3, COL5A2, CREB3L3, NKX6-2, OR6B2, OR8H1, DYNAP, ZNF462, FAM149A, CAVIN2, CFAP46, SNX29, ADGRD1, HSPB6, RPL36AL, ROBO1, SDR42E1, FBRSL1, SLC7A14, SPAG16, FAM163B, RECK, TAF5L, TMBIM4, N4BP3, SGCZ, KRT26, GREB1L, TRADD, MTCL3, HTN3, SPAG17, IL12RB2, IRF6, SCGB2A2, CUL2, COPS4, RPH3AL, HEYL, FAM241B, FGF12, RFX4, PCIF1, TMEM39A, ISL1, TEX15, DOC2A, SLC35F4, OTX2, GLIPR1L2, CXCL5, LHX5, GREB1, IGSF21, CRYBB1, GRK5, TNXB, CLEC14A, CLYBL, LCE3A, FFAR3, RYR2, FBXL7, ITGB3, IL17RD, SCGN, MACROD1, PIP5K1C, COMMD3, MYEF2, RUNX3, RGS20, GGN, AASS, CDH4, CCDC152, DNAH1, ASB18, SLC22A3, SLC34A2, CABP7, KATNAL2, KCNH3, KCNK9, H1-1, STAC, ALOX12, FSD2, M1AP, LMX1A, ASPG, FUT4, GIMAP7, KCNV1, FSTL1, FOXE3, SLC5A4, GABRG3, ZNF880, EEPD1, ZNF606, SEC31B, MARCHF1, ASPRV1, STOX2, KCNA4, SNTB2, ADAMTS19, RSPH9, ANAPC10, CDH11, HCRTR2, CHRNB4, TVP23A, TMEM212, EPHX2, UCN, BARHL2, NKD2, PDE4D, COL23A1, ZNF648, ZSCAN1, ACTN3, CYP7B1, PCSK5, PRDM13, GBE1, SCML4, GRID1, CCDC149, PRR15, SLC17A6, LRIG1, ZNF528, RUNX1T1, SHANK2, MMP13, SETD1A, NOTCH4, SIAH3, NOS1, APC2, RAPGEF5, IRF2, STK32B, SNTG1, WNK2, GSC, ANKRD45, CRMP1, CPNE5, FAM110C, ZNF609, SGPP2, MAML3, DNALI1, NEURL1B, LDLR, IZUMO1, FAM135B, CCL3, FAT4, MB21D2, NGF, NECAB1, OXTR, DPP6, TMEM87A, MACROD2, NRXN3, WNT6, MYBPHL, ANK2, CLVS1

Column: 13148_2017_411_MOESM3_ESM.xlsx-Table_S2B-Unnamed_4
Caption: CpG loci (DML) encompassing 2518 genes in Arm A compared to only 1090 DML (5**3**)  Differentially Methylated Loci comparing week 3 marrows with screening marrows in Arm A. (XLSX 649 kb)
Genes (290): IRX6, CHRNB4, KCNN2, ZFP42, GIMAP7, HOXC13, ESRP2, NBEA, DNAH1, DIP2C, ARHGEF10, CACNA2D4, KCNS2, ADAMTS20, VWA5B1, GPRIN3, ZZEF1, ID4, TCAF1, NGF, CALR, ZNF814, LRRFIP1, CELSR1, DAB1, HID1, GRAMD2A, PKDREJ, PHACTR3, LHX8, CABCOCO1, CNTNAP5, VSTM2A, LRRC3B, CCDC60, ASCC2, HOXC11, ZNF454, HOXD1, RIPOR2, FAM241B, RFX4, DAW1, ICAM5, FSCN1, SOX11, TRPV5, GCM2, CD19, OTX2, GBX2, TDRP, DNAI3, TMEM132C, HMHB1, KCNV1, SPNS2, NAGLU, HEPACAM, BARHL2, ZSCAN1, CYB5R2, N4BP3, SIX3, MTMR7, SIX6, ARHGEF16, PRAM1, STRIP1, TMEM26, SMYD4, CDH8, RHOU, PNMA1, SYNJ2, KIF6, GRM6, GALR1, LCN6, PLEKHA1, TFAP2D, LRATD1, WIPF3, PEX14, KLHDC4, MEIS1, FAM53B, BRINP2, SLITRK3, SYT9, SERINC2, KCNK1, FAM110C, SLC7A14, TTC12, CFAP91, ANKRD11, DRD5, FOXI2, FRMD8, ONECUT2, ADARB2, OTUD7A, PIEZO1, CA5A, OLIG3, HOOK1, REXO1, SDR42E1, IRX1, DAPL1, GABRA4, GAL, PHOX2B, EFCAB10, LAMA1, CCDC40, RAVER1, KCNK9, WDR37, H2AC25, TBXT, DLL4, XKR6, HOXD11, SSTR1, TRIM59, NFIX, GJD2, ACY3, POU4F2, LTO1, AGPAT4, NMT2, DYNAP, ZNF354C, ABAT, COL23A1, KIF26B, COBL, GPR149, XXYLT1, ATOH8, FCSK, SLC5A7, GABRD, ZIC1, IL7, VWC2, PKHD1L1, PTGFRN, SLC34A2, CRHBP, MYL5, LRRC14B, LRRK1, LMTK1, NRG1, ASB18, UCN, NPHP4, ELOVL4, LINGO4, FOXE3, CA3, DACT2, ZFP37, COL5A1, SMIM14, DENND3, CASKIN1, KCNA4, JARID2, URAD, SHANK1, PAX5, HTRA4, SGCZ, PHACTR1, ROBO1, NKX2-6, RYR2, ZNF793, CAPN8, SLC2A2, H4C6, PHOX2A, DPP6, CLEC14A, ZBTB46, TFAP2B, CEP15, CDC42BPB, EBF2, ZNF646, PHRF1, NOL4, KBTBD11, ALDH2, TSPYL5, SOX1, OTX1, FRZB, CCDC39, DBX1, ATAD3C, PAX1, ST18, CCDC85C, NKX2-8, EPHX2, EGLN3, NLGN1, TNXB, NTF3, PRSS16, CRMP1, ADAMTS16, C1QL4, MYO3A, ADAMTS9, ATP8A2, SMIM15, TVP23A, ADGRD1, FBLL1, KSR2, FOXA1, UNC5D, GATA6, PCGF3, LEP, SLC34A3, FOXQ1, TAF8, KLB, ZNF154, LCN8, CPLX4, LRP1, OPA3, STK32B, HRK, ENTPD3, SGPP2, NEFM, RASA3, RCAN3, FAT1, SORCS3, NXPH1, SLIT3, PARP4, DEUP1, ZC3H18, TTC23L, APCDD1L, CDK5R2, TBC1D1, ADCY9, CYP26B1, ANKRD45, MTNR1A, MARCHF11, ZNF804B, LAMA5, SLC9A3, CBLN4, SFRP1, NTNG2, PAX9, SDK1, SIAH3, FNBP1, DLGAP2, GPR26, UGT8, PDZRN3, RIPPLY3, RAD52, RTP5, DLEU7, CYP26C1, KCNT2, SLC11A1, SCT, ADCY7, C1orf174, ZBTB8B, CHL1
